Paper: PMC6791265
Source: Rummagene, which extracts columns of genes from supplementary tables. Genes are given as human symbols even where the study used another organism, and not in the table's order.

Column: 5953619.f1.doc-0-Name; 5953619.f1.doc-1-Name
Caption: Table S1: top 15 hub genes with higher degree of connectivity. Figure S1: transfection of siRNA and miR-494 downregulated levels of TOP2α in HCT-8/5-FU cells. (A) miR-494 levels were detected by real time PCR after transfection of its mimics for 48 h. (B) Analysis of TOP2A mRNA levels. (C) TOP2α protein levels in HCT-8/5-FU cells after transfection of siRNA and miR-494 mimics for 48 h. (D) Quantification of (C). Compared with the negative control group, ∗P < 0.05, ∗∗P < 0.01, and ∗∗∗P < 0.001  Click here for additional data file
Genes (15): BIRC5, BUB1, PDS5A, PDS5B, RPL23, RPL27A, RPL31, RPL37, RPL41, RPS18, RPS27L, SMC2, SPCS3, SSR1, TOP2A
